Gene lists read by software from the paper's tables and supplementary files (Rummagene). Names were converted to human gene symbols, whatever the organism studied; row order is not kept.

Genes (168): ABCA8, ACKR1, ADAM11, ADAMTS1, ADAMTS15, ADGRV1, AHSG, ARX, ASTN2, ATP1A2, ATP6V1B1, BRINP3, C1GALT1C1L, CADM3, CALN1, CCL14, CCL23, CD1A, CD1C, CD1E, CD207, CDH26, CEMIP, CETP, CHI3L2, CHIA, CHODL, CHRDL2, CHRNA3, CLDN2, CLEC10A, CNGA3, CNTD1, CPT1B, CR2, CRMP1, CRP, CRYM, CYP2D7, DLK1, DNAH10, DOC2A, DPY19L2, DSG1, ENTREP1, EREG, ERICH3, FADS6, FAM131B, FAM181B, FAM227A, FAM25A, FBXL16, FCAMR, FCER2, FCGBP, FCN3, FCRL4, FDCSP, FER1L6, FEZF2, GABRA2, GABRE, GAD1, GCNT3, GOLGA8A, GOLGA8B, GPC2, GRIK2, GRIN3B, GYG2, H2BC9, HCN4, HLA-DQA2, HLA-DQB2, HOXD1, HS6ST3, HSF4, HSPA4L, HTR2C, IGFL1, IGFL3, IL33R, IRX1, IRX4, KLHL31, LCE1C, LPO, LRRC4B, LTB, LY6G5B, MAGEC1, MAP7D2, MLXIPL, MPP4, MRGPRX3, MYO15B, MYOCD, NGFR, NKX2-8, NR2E1, NRXN2, NTSR1, PABPC1L, PAX5, PAX8, PCDH20, PCSK5, PLA2G2A, PLAG1, PLD4, PLD5, POU3F2, POU5F1B, PREX2, PTGER1, RASSF10, RELN, RIPPLY3, RORB, RP1, RTN1, SCAND3, SCML2, SDCBP2, SDR16C5, SELE, SHC4, SLC16A8, SLC25A27, SMC1B, SORCS1, SORCS3, SOX14, SP5, SPANXA2, SPANXB1, SPANXC, SPANXD, STAC, SUN3, SV2B, SVOPL, SYCP2L, SYT14, TAS2R5, TBX20, TCF15, TCN1, TLL2, TNFRSF25, TNIP3, TNXB, TRDN, TSPAN1, TUBB3, TULP1, VAX1, WDR97, WNK3, WNT16, YJEFN3, ZBED2, ZFP28, ZNF280B, ZNF470, ZNF582, ZNF883
Column: aging-14-204399-s001.xlsx-Sheet1-Supplementary_Table_1_The_co-expression_genes_of_the_MCM_family_members
Caption: values of |log2 fold-change| ≥ 0.45 and P < 0.05 using the cBioPortal database (**Supplementary Table 1**)

Genes (10): MCM10, MCM2, MCM3, MCM4, MCM5, MCM6, MCM7, MCM8, MCM9, SRF
Column: aging-14-204399.pdf-4-Unnamed_0

Genes (39): BCL6, CCL2, CCR7, CCR8, CD163, CD19, CD1C, CD2, CD3D, CD3E, CD68, CD79A, CD8A, CD8B, FOXP3, GATA3, GZMA, HLA-DPA1, HLA-DQB1, HLA-DRA, IL10, IL13, IL17A, IRF5, ITGAM, MS4A1, MS4A4A, NOS2, NRP1, PTGS2, SIGLEC5, STAT1, STAT3, STAT5A, STAT5B, STAT6, TBX21, TGFB1, VSIG4
Column: aging-14-204399.pdf-7-Unnamed_1

Genes (21): BCL6, CCR7, CCR8, CD1C, FOXP3, GATA3, HLA-DPA1, HLA-DPB1, HLA-DQB1, HLA-DRA, IL13, IL17A, NRP1, SIGLEC5, STAT1, STAT3, STAT5A, STAT5B, STAT6, TBX21, TGFB1
Column: aging-14-204399.pdf-8-ITGAM

Paper: PMC9740372
